Paper: PMC4372216 (part 2 of 2)
Gene lists read by software from the paper's tables and supplementary files (Rummagene). Names were converted to human gene symbols, whatever the organism studied; row order is not kept.

Column: pone.0116095.s003.xlsx-Diff_CN-Unnamed_84
Genes (5): ACTBL2 GPBP1 MAP3K1 MIER3 SETD9

Column: pone.0116095.s003.xlsx-Diff_CN-Unnamed_85
Genes (20): ANKRD11 CDK10 CHMP1A CPNE7 DBNDD1 DEF8 DPEP1 DRC4 FANCA MC1R PRDM7 RPL13 SPATA2L SPATA33 SPG7 SPIRE2 TCF25 TUBB3 VPS9D1 ZNF276

Column: pone.0116095.s003.xlsx-Diff_CN-Unnamed_87
Genes (5): MCRIP2 METTL26 RAB40C WDR90 WFIKKN1

Column: pone.0116095.s003.xlsx-Diff_CN-Unnamed_90
Genes (240): ABCA4 ABCD3 ACADM ADGRL2 ADGRL4 ADORA3 AGL AHCYL1 AK5 AKNAD1 ALG14 ALX3 AMIGO1 AMPD1 AMPD2 AMY1A AMY1B AMY1C AMY2A AMY2B ANKRD13C AP4B1 ARHGAP29 ASB17 ATP5PB ATXN7L2 BARHL2 BCAR3 BCAS2 BCL10 BCL2L15 BRDT BTBD8 C1orf146 C1orf162 C1orf52 CAPZA1 CCDC18 CCN1 CD53 CDC14A CDC7 CELSR2 CEPT1 CFAP276 CHI3L2 CHIA CIMAP3 CLCA1 CLCA2 CLCA4 CLCC1 CNN3 COL11A1 COL24A1 CRYZ CSDE1 CSF1 CTBS CTH CTTNBP2NL CYB561D1 DBT DCLRE1B DDAH1 DDX20 DENND2C DENND2D DIPK1A DNAI3 DNAJB4 DNASE2B DNTTIP2 DPH5 DPYD DR1 DRAM2 EEIG2 ELAPOR1 EPHX4 EPS8L3 ERICH3 EVI5 EXTL2 F3 FNBP1L FNDC7 FPGT FPGT-TNNI3K FRRS1 FUBP1 GBP1 GBP2 GBP3 GBP4 GBP5 GBP6 GBP7 GCLM GFI1 GIPC2 GLMN GNAI3 GNAT2 GNG5 GPR61 GPR88 GPSM2 GSTM1 GSTM2 GSTM3 GSTM4 GSTM5 GTF2B HENMT1 HFM1 HIPK1 HS2ST1 IFI44 IFI44L INKA2 KCNA10 KCNA2 KCNA3 KCNC4 KCND3 KYAT3 LAMTOR5 LHX8 LMO4 LPAR3 LRIF1 LRIG2 LRRC39 LRRC40 LRRC7 LRRC8B LRRC8C LRRC8D LRRIQ3 MAGI3 MCOLN2 MCOLN3 MIGA1 MOV10 MSH4 MTF2 MYBPHL NBPF4 NBPF6 NEGR1 NEXN NRAS NTNG1 ODF2L OLFM3 OLFML3 OVGP1 PALMD PHTF1 PIGK PKN2 PLPPR4 PLPPR5 PPM1J PRKACB PRMT6 PROK1 PRPF38B PSMA5 PSRC1 PTBP2 PTGER3 PTGFR PTPN22 RABGGTB RAP1A RBM15 RBMXL1 RHOC RNPC3 RPAP2 RPF1 RPL5 RSBN1 RTCA RWDD3 S1PR1 SAMD13 SASS6 SH3GLB1 SIKE1 SLC16A1 SLC16A4 SLC25A24 SLC30A7 SLC35A3 SLC44A3 SLC44A5 SLC6A17 SLC71A1 SNX7 SORT1 SRSF11 SSX2IP ST6GALNAC3 ST6GALNAC5 ST7L STRIP1 STXBP3 SYCP1 SYDE2 SYPL2 SYT6 TAF13 TAFA3 TGFBR3 TLCD4 TLCD4-RWDD3 TMED5 TMEM167B TNNI3K TRIM33 TRMT13 TSHB TSPAN2 TTLL7 TYW3 UBL4B USP33 VAV3 VCAM1 WDR47 WDR77 WNT2B ZNF326 ZNF644 ZNHIT6 ZRANB2 ZZZ3

Column: pone.0116095.s003.xlsx-Diff_CN-Unnamed_91
Genes (28): ADAM8 ADGRA1 BNIP3 CALY CFAP46 CYP2E1 DPYSL4 DUX4 ECHS1 FRG2B FUOM INPP5A JAKMIP3 KNDC1 LRRC27 MTG1 NKX6-2 PAOX PPP2R2D PRAP1 PWWP2B SPRN STK32C SYCE1 TUBGCP2 UTF1 VENTX ZNF511

Column: pone.0116095.s003.xlsx-Diff_CN-Unnamed_92
Genes (163): ABHD14A ABHD14A-ACY1 ABHD14B ABHD6 ACOX2 ACTR8 ACY1 ALAS1 AMIGO3 AMT APEH APPL1 ARF4 ARHGEF3 ARIH2 ASB14 ATRIP BAP1 BSN C3orf18 C3orf62 CACNA1D CACNA2D2 CACNA2D3 CAMKV CCDC51 CCDC66 CCDC71 CDHR4 CELSR3 CFAP20DC CHDH CISH COL7A1 CYB561D2 DAG1 DALRD3 DCAF1 DCP1A DENND6A DNAH1 DNAH12 DNASE1L3 DOCK3 DUSP7 ERC2 FAM107A FAM3D FBXW12 FHIT FLNB GLT8D1 GLYCTK GMPPB GNAI2 GNAT1 GNL3 GPR62 GPX1 GRM2 HEMK1 HESX1 HYAL1 HYAL2 HYAL3 IFRD2 IHO1 IL17RB IL17RD IMPDH2 INKA1 IP6K1 IP6K2 IQCF1 IQCF2 IQCF3 IQCF5 IQCF6 ITIH1 ITIH3 ITIH4 KCTD6 KLHDC8B LAMB2 LRTM1 LSMEM2 MANF MAPKAPK3 MON1A MST1 MST1R MUSTN1 NCKIPSD NDUFAF3 NEK4 NICN1 NISCH NPRL2 NT5DC2 P4HTM PARP3 PBRM1 PCBP4 PDE12 PDHB PFKFB4 PHF7 PLXNB1 POC1A PPM1M PRKAR2A PRKCD PXK QRICH1 RAD54L2 RASSF1 RBM15B RBM5 RBM6 RFT1 RHOA RNF123 RPL29 RPP14 RRP9 SELENOK SEMA3B SEMA3F SEMA3G SFMBT1 SHISA5 SLC25A20 SLC26A6 SLC38A3 SLMAP SPATA12 SPCS1 STAB1 STIMATE STIMATE-MUSTN1 TASOR TCTA TEX264 TKT TLR9 TMA7 TMEM115 TMEM89 TNNC1 TRAIP TREX1 TUSC2 TWF2 UBA7 UCN2 UQCC5 UQCRC1 USP19 USP4 WDR6 WDR82 WNT5A ZMYND10

Column: pone.0116095.s003.xlsx-Diff_CN-Unnamed_93
Genes (59): AFG1L AK9 AMD1 ARMC2 CALHM4 CALHM5 CALHM6 CCN6 CD164 CDC40 CDK19 CEP57L1 COL10A1 DDO DSE FAM162B FAM229B FIG4 FOXO3 FRK FYN GPR6 GPRC6A GTF3C6 HDAC2 HS3ST5 KPNA5 LAMA4 MARCKS METTL24 MICAL1 NR2E1 NT5DC1 OSTM1 PDSS2 PPIL6 REV3L RFPL4B RFX6 RPF2 RSPH4A RWDD1 SCML4 SEC63 SESN1 SLC16A10 SLC22A16 SLC60A2 SMPD2 SNX3 SOBP TRAF3IP2 TRAPPC3L TSPYL1 TSPYL4 TUBE1 WASF1 ZBTB24 ZUP1

Column: pone.0116095.s003.xlsx-Diff_CN-Unnamed_96
Genes (81): ABCG1 ADARB1 AGPAT3 AIRE BACE2 C21orf58 C2CD2 CBS CFAP410 COL18A1 COL6A1 COL6A2 CRYAA CSTB DIP2A DNMT3L FAM3B FTCD GATD3 HSF2BP ICOSLG ITGB2 KRTAP10-1 KRTAP10-10 KRTAP10-11 KRTAP10-12 KRTAP10-2 KRTAP10-3 KRTAP10-4 KRTAP10-5 KRTAP10-6 KRTAP10-7 KRTAP10-8 KRTAP10-9 KRTAP12-1 KRTAP12-2 KRTAP12-3 KRTAP12-4 LRRC3 LSS MCM3AP MX1 MX2 NDUFV3 PCBP3 PCNT PDE9A PDXK PFKL PKNOX1 POFUT2 PRDM15 PRMT2 PTTG1IP PWP2 RIPK4 RRP1 RRP1B RSPH1 S100B SIK1 SLC19A1 SLC37A1 SLX9 SPATC1L SUMO3 TFF1 TFF2 TFF3 TMPRSS2 TMPRSS3 TRAPPC10 TRPM2 TSPEAR U2AF1 UBASH3A UBE2G2 UMODL1 WDR4 YBEY ZBTB21

Column: pone.0116095.s003.xlsx-Diff_CN-Unnamed_97
Genes (96): ACAD8 ACRV1 ADAMTS15 ADAMTS8 APLP2 ARHGAP32 B3GAT1 BARX2 BSX CCDC15 CDON CHEK1 CLMP CRTAM DCPS DDX25 EI24 ESAM ETS1 FEZ1 FLI1 FOXRED1 FYRD1 GLB1L2 GLB1L3 GRAMD1B HEPACAM HEPN1 HSPA8 HYLS1 IGSF9B JAM3 JHY KCNJ1 KCNJ5 KIRREL3 MSANTD2 NCAPD3 NFRKB NRGN NTM OPCML OR10G4 OR10G7 OR10G8 OR10G9 OR10S1 OR4D5 OR6M1 OR6T1 OR6X1 OR8A1 OR8B12 OR8B2 OR8B3 OR8B4 OR8B8 OR8D1 OR8D2 OR8D4 OR8G1 OR8G5 PANX3 PATE1 PATE2 PATE3 PATE4 PKNOX2 PRDM10 PUS3 ROBO3 ROBO4 RPUSD4 SCN3B SIAE SIRAL1 SLC37A2 SNX19 SPA17 SPATA19 SRPRA ST14 ST3GAL4 STT3A THYN1 TIRAP TMEM218 TMEM225 TMEM45B TP53AIP1 UBASH3B VPS26B VSIG2 VWA5A ZBTB44 ZNF202

Column: pone.0116095.s003.xlsx-Diff_CN-Unnamed_99
Genes (76): ACP1 ADAM17 ADI1 ALKAL2 ALLC APOB ASAP2 ATAD2B ATP6V1C2 CIMIP5 CMPK2 COLEC11 CPSF3 CYRIA CYS1 DDX1 E2F6 EIPR1 FAM110C GDF7 GEN1 GREB1 GRHL1 HPCAL1 HS1BP3 IAH1 ID2 ITGB1BP1 KCNF1 KCNS3 KIDINS220 KLF11 KLHL29 LAPTM4A LDAH LPIN1 LRATD1 MATN3 MBOAT2 MSGN1 MYCN MYT1L NBAS NOL10 NT5C1B NT5C1B-RDH14 NTSR2 ODC1 OSR1 PDIA6 PUM2 PXDN RAD51AP2 RDH14 RHOB RNASEH1 RNF144A ROCK2 RPS7 RRM2 RSAD2 SDC1 SH3YL1 SLC66A3 SMC6 SNTG2 SOX11 TAF1B TMEM18 TPO TRAPPC12 TRIB2 TTC32 VSNL1 WDR35 YWHAQ

Column: pone.0116095.s003.xlsx-Diff_CN-Unnamed_100
Genes (48): ANGEL2 ATF3 BATF3 C1orf74 CAMK1G CD34 CENPF DTL ESRRG FLVCR1 G0S2 GARIN4 GPATCH2 HHAT HSD11B1 INTS7 IRF6 KCNH1 KCNK2 KCTD3 LAMB3 LPGAT1 LYPLAL1 NEK2 NENF NSL1 PACC1 PLXNA2 PPP2R5A PROX1 PTPN14 RCOR3 RD3 RPS6KC1 RRP15 SERTAD4 SLC30A1 SMYD2 SPATA17 SPATA45 SYT14 TATDN3 TGFB2 TRAF3IP3 TRAF5 USH2A UTP25 VASH2

Column: pone.0116095.s003.xlsx-Diff_CN-Unnamed_101
Genes (55): ADAM19 ADRA1B ATP10B C1QTNF2 C5orf52 C5orf58 CCNG1 CCNJL CLINT1 CYFIP2 DOCK2 EBF1 FABP6 FBLL1 FNDC9 FOXI1 GABRA1 GABRA6 GABRB2 GABRG2 GABRP GARIN3 HAVCR1 HAVCR2 HMMR IL12B INSYN2B ITK KCNIP1 KCNMB1 LCP2 LSM11 MAT2B MED7 NIPAL4 NUDCD2 PANK3 PPP1R2B PTTG1 PWWP2A RANBP17 RARS1 RNF145 SGCD SLIT3 SLU7 SOX30 SPDL1 TENM2 THG1L TIMD4 TTC1 UBLCP1 WWC1 ZBED8

Column: pone.0116095.s003.xlsx-Diff_CN-Unnamed_102
Genes (8): DMRT1 DMRT2 DMRT3 DOCK8 FOXD4 KANK1 WASHC1 ZNG1A

Column: pone.0116095.s003.xlsx-Diff_CN-Unnamed_104
Genes (72): ALDH7A1 AP3S1 APC ATG12 C5orf63 CAMK4 CCDC112 CDO1 CEP120 COMMD10 CSNK1G3 CTXN3 DCP2 DMXL1 DTWD2 EFNA5 EPB41L4A FAM170A FAM174A FBN2 FBXL17 FEM1C FER FTMT GIN1 GRAMD2B HSD17B4 KCNN2 LMNB1 LOX LVRN MACIR MAN2A1 MCC MEGF10 NREP NUDT12 PAM PGGT1B PHAX PJA2 PPIC PPIP5K2 PRDM6 PRR16 PRRC1 REEP5 SEMA6A SLC12A2 SLC25A46 SLCO4C1 SLCO6A1 SNCAIP SNX2 SNX24 SPMIP10 SRFBP1 SRP19 ST8SIA4 STARD4 TICAM2 TMED7 TMED7-TICAM2 TMEM232 TNFAIP8 TRIM36 TSLP TSSK1B WDR36 YTHDC2 ZNF474 ZNF608

Column: pone.0116095.s003.xlsx-Diff_GE-The_list_of_differential_expression_genes
Genes (1339): AADAC ABCA5 ABCA6 ABCA9 ABCB1 ABCC2 ABCC3 ABCG2 ABHD12B ABHD6 ABR ACKR1 ACOT4 ACOX2 ACP5 ACSBG1 ACSL5 ACSM1 ACSM3 ACTA2 ACTG2 ADAM12 ADAM8 ADAMDEC1 ADARB2 ADCY2 ADGRA2 ADGRB3 ADH6 ADRB2 AGBL2 AGR2 AGT AIM2 AK1 AK7 AKAP8 ALDH1A2 ALDH1L1 ALDH3B1 ALK AMER2 AMIGO2 AMPD3 AMPH AMT ANAPC4 ANG ANGPTL1 ANGPTL5 ANGPTL7 ANKRD29 ANKRD35 ANKRD37 ANKRD42 ANKRD54 ANXA13 AOC3 AOX1 APAF1 APBB2 APH1B APOA5 APOBEC3A APOD APOH AQP1 AQP10 AQP11 AQP3 AQP5 ARF5 ARFGEF2 ARFGEF3 ARL4C ARL5B ARMC2 ARMC3 ARPC1B ARPC5 ARRDC4 ARSA ART4 ASF1B ASNS ASPA ASPM ASPNAT ASRGL1 ASTN1 ATAD2 ATAD5 ATP13A4 ATP4B ATP6V1C2 ATP8A1 AUNIP AURKA AURKB B3GALNT2 B3GNT3 B9D2 BAIAP3 BAK1 BARX2 BBOF1 BBS12 BCAT1 BCL11B BCL2 BDH2 BDNF BIRC3 BIRC5 BLM BMAL2 BMERB1 BMP2 BNC2 BOP1 BORCS7 BPNT2 BRCA2 BRIP1 BST2 BTG4 BUB1 BUB1B C10orf95 C11orf16 C14orf132 C14orf39 C1QC C1orf116 C1orf210 C1orf87 C21orf58 C21orf91 C22orf15 C22orf23 C3 C4BPA C5orf34 C6 C6orf118 C6orf141 C6orf15 C8A CA12 CA3 CABCOCO1 CACNA1H CACNG6 CADPS2 CALML4 CAPSL CASQ2 CATSPERD CATSPERE CAV1 CAVIN2 CBFA2T3 CBLN4 CBX7 CCDC17 CCDC18 CCDC181 CCDC191 CCDC198 CCDC28A CCDC40 CCDC60 CCDC69 CCDC74B CCDC78 CCDC80 CCDC81 CCDC89 CCL11 CCL15 CCL21 CCL23 CCL28 CCL8 CCNA2 CCNB1 CCND2 CCNDBP1 CCNE2 CCNYL1 CCSAP CD109 CD1C CD1E CD200 CD248 CD3G CD44 CDC20 CDC25C CDC6 CDC7 CDC73 CDCA3 CDCA4 CDCA5 CDCA7 CDCA8 CDH12 CDH13 CDH16 CDH22 CDH26 CDH4 CDH6 CDKL1 CDKN1A CDKN2A CDKN2B CDKN3 CDO1 CDR2L CDS1 CDX2 CDYL CENPA CENPE CENPF CENPK CENPL CENPN CENPU CEP126 CEP55 CES2 CFAP100 CFAP184 CFAP206 CFAP300 CFAP44 CFAP45 CFAP52 CFAP70 CFAP91 CFD CFTR CH25H CHEK1 CHEK2 CHGB CHIT1 CHKA CHN2 CHODL CHPT1 CHRNA5 CHST3 CHST4 CHST6 CHST8 CHTF18 CILP CIMAP3 CIMIP1 CIRBP CIT CKAP2 CKAP2L CKB CKS1B CKS2 CLCA2 CLCN2 CLDN1 CLDN16 CLEC3B CLEC5A CLIC5 CLIC6 CLU CLXN CMTM6 CNGB3 CNIH4 CNN1 CNTN4 CNTNAP1 COL10A1 COL11A1 COL12A1 COL1A1 COL1A2 COL21A1 COL3A1 COL5A2 COL8A1 COL9A1 COL9A2 COMMD2 COMP CORO2B COXFA4L3 CPA3 CPNE5 CRABP1 CRABP2 CRHBP CRISP2 CRISPLD1 CRLF1 CRYGC CRYZ CSF3 CSMD1 CSPG5 CSRP2 CST11 CSTA CTHRC1 CTNND2 CTSG CTSV CX3CR1 CXCL11 CXCL13 CXCR6 CXXC4 CYB5A CYB5D1 CYB5D2 CYC1 CYP1B1 CYP26A1 CYP27A1 CYP2J2 CYP3A5 CYP4X1 CYRIB CYSTM1 DACT3 DARS2 DAW1 DBF4 DBN1 DCLK1 DCN DCUN1D1 DCUN1D5 DDAH1 DDIAS DDO DDR2 DEFB126 DEPDC1 DEPDC1B DES DIO1 DLC1 DLEC1 DLG2 DMRT1 DNAAF3 DNAAF4 DNAH10 DNAH3 DNAH5 DNAH9 DNAI1 DNAI2 DNAI3 DNAJA4 DNALI1 DNMBP DNMT3A DNMT3B DOK5 DONSON DPP6 DPT DPYD DRC10 DRC2 DRC4 DRC7 DRC9 DSC2 DSC3 DSN1 DTL DTX3L DUSP26 DYDC2 DYNC2LI1 DYNLRB2 DYNLT5 DZIP1L DZIP3 E2F3 E2F8 EBF1 EDN1 EDN2 EFCAB6 EFEMP1 EFHC1 EFNA4 EGFLAM EIF2AK2 EIF4EBP1 ELAPOR1 ELOVL3 ENC1 ENKD1 ENPEP ENPP2 ENPP3 EPB41L2 EPB41L3 EPDR1 EPHB1 EPHB2 EPHB3 EPHX2 EPS8 EPSTI1 ESM1 ETNPPL ETV4 EXO1 EXT1 EYA1 EYA4 EZH2 F10 F2R F5 FAAP24 FABP5 FABP6 FABP7 FAIM FAM111B FAM241B FAM24B FAM3B FAM3D FANCA FAXDC2 FBXL13 FBXL6 FBXO15 FBXO21 FBXO36 FBXW7 FCGBP FCGR3A FEN1 FETUB FGA FGB FGF14 FGF18 FGF2 FGF7 FGG FHL2 FHL5 FHOD3 FIGN FIGNL1 FILIP1 FIRRM FLACC1 FLAD1 FLNC FLRT2 FMO3 FMO5 FNDC4 FOXA1 FOXA2 FOXF1 FOXL2 FOXM1 FOXO1 FRMD5 FRY FSIP1 FUOM FUT9 FXYD1 FYN G0S2 GABPB2 GALC GALM GALP GALR1 GAMT GAS2L2 GATA2 GATA6 GCKR GCLC GCNT1 GCNT3 GDA GDPD3 GEM GFUS GGH GIMAP7 GINS2 GIPC2 GJB2 GLB1L GLDC GLI1 GLIPR1L2 GLIS3 GLRB GLT1D1 GNA11 GNA14 GNG11 GNL2 GOLT1B GON7 GPM6A GPR135 GPR146 GPR15LG GPR162 GPR19 GPSM2 GPX2 GRB14 GREB1 GRIA2 GRP GRPEL2 GSN GSTA3 GSTA5 GSTM5 GTF2E1 GTF2IRD1 GULP1 GYPB H1-1 H1-3 H1-5 H2AC13 H2AC17 H2AC25 H2AC4 H2AC8 H3C10 H3C4 HAMP HAND2 HAPLN1 HASPIN HBA2 HBQ1 HELB HELLS HHAT HHATL HINT3 HIPK1 HLF HNF1A HNF1B HOMER3 HOXA2 HOXA3 HOXA4 HOXA5 HOXA7 HOXB5 HOXB6 HOXC8 HPDL HPS3 HRC HSD17B11 HSF2BP HSPA1L HSPA6 HSPB3 HSPB8 HTR3A HYAL1 HYAL3 ICA1L ICAM2 IFI30 IFI44 IFI44L IFI6 IFIT1 IFRD1 IFT57 IFT88 IFTAP IGF1R IGFBP1 IGFBP2 IGFBP5 IGFBP6 IGFBP7 IHH IK IL1RAP IL1RN IL20RA IL20RB IL7 INAVA INHBA INSR INTS10 IPO8 IQCK IQGAP3 IRAG2 IRS1 IRX2 ISG15 ITGA2 ITGA8 ITLN2 ITPR1 JAG1 JAM2 JAM3 KCNA6 KCNB1 KCNE3 KCNJ16 KCNK5 KCNK6 KCNMA1 KCNMB2 KCNN3 KCNQ1 KCNRG KCNS1 KCTD12 KHDC4 KIF11 KIF14 KIF15 KIF18A KIF1A KIF20A KIF23 KIF2C KIF6 KIF9 KIRREL2 KIT KL KLB KLF2 KLF4 KLF7 KLF9 KLHL1 KLHL24 KLHL6 KLK5 KLK6 KLK7 KLK8 KLRD1 KNDC1 KNL1 KNTC1 KRT15 KRT4 KRT7 LAMA2 LAMP3 LAPTM4B LCA5 LCN12 LDB2 LDHC LDLRAD4 LEPR LGALS2 LGALS4 LGALS7 LGI2 LHFPL6 LIFR LIMA1 LIN54 LIPC LITAF LMNB1 LMO1 LMO2 LMO3 LMOD1 LONRF2 LOX LRATD2 LRFN5 LRG1 LRGUK LRP11 LRP2BP LRP8 LRRC17 LRRC23 LRRC39 LRRC43 LRRC46 LRRC49 LRRC56 LRRTM1 LTBP2 LTF LXN LY6E LY75 LYPD6 LYVE1 MAD2L1 MAF MAL MAMDC2 MAP1A MAP3K19 MAP3K20 MAP9 MAPRE3 MASTL MATN3 MATN4 MB MBD3L1 MCCC2 MCM2 MCM4 MCM6 MCM8 MCM9 MCUR1 MED18 MEDAG MEF2C MEGF11 MEIS2 MELK MEOX2 MESP1 MEST MFAP3 MFAP4 MFN1 MGAT4A MGAT4C MGLL MGME1 MGP MICU3 MITF MIX23 MKI67 MKRN2 MKX MMP10 MMP11 MMP26 MMP9 MMRN1 MND1 MNS1 MORN2 MPDZ MRGPRF MRPL15 MS4A2 MS4A3 MS4A8 MSH3 MT1B MT1G MT1H MT3 MTBP MTERF1 MTFR2 MTHFD2 MUC13 MUC15 MUCL1 MX2 MYB MYBL2 MYBPC2 MYCBPAP MYCL MYH11 MYLK MYNN MYO10 MYO1A MYOC MYOM2 MYOT NAB1 NABP1 NANP NAT8 NBEA NCAPH NCBP2 NDC1 NDC80 NDN NDUFAF5 NDUFAF6 NDUFB9 NECTIN4 NEFL NEFM NEIL1 NEIL3 NEK10 NEK2 NELL2 NETO2 NFATC1 NFE2L3 NFIA NGEF NHERF1 NIBAN1 NLN NLRP7 NME5 NME8 NMU NMUR1 NNAT NOP53 NOX4 NOXO1 NPDC1 NPY1R NR2F1 NR2F2 NR4A2 NRAS NRG2 NRN1 NRXN3 NT5DC1 NTN4 NTS NUAK2 NUCB2 NUF2 NXNL2 OASL ODAD2 OGDHL OLFM1 OLFM4 ONECUT1 OR2L13 OR7C2 OSBPL6 OSM OVGP1 OVOL2 PACRG PAEP PAPPA PAQR6 PBX4 PCBP4 PCCB PCDH17 PCLAF PCM1 PCNA PCOLCE2 PDE2A PDE8B PDGFRA PDK4 PDLIM3 PDYN PDZRN4 PEG3 PENK PEX13 PGAP4 PGBD5 PGR PHF20L1 PHF21B PHTF2 PHYHIP PID1 PIERCE1 PIF1 PIH1D2 PIK3R1 PIK3R3 PIP PIP5K1A PIP5K1B PIWIL2 PKD2 PKD2L1 PKP2 PLAAT1 PLAC8 PLAT PLAU PLK4 PLPP2 PLPP3 PLPP7 PLPPR4 PLSCR4 PMM1 PNLDC1 PNPT1 PODXL POLG POLR2H POU2F3 PPARGC1A PPBP PPFIBP1 PPIL6 PPM1E PPP1R12B PPP1R14C PPP1R3C PPP2R2B PRAME PRC1 PRDM16 PRDM7 PRICKLE2 PRIM2 PRKCH PRKCI PRMT8 PROCR PROM1 PROS1 PROX1 PRRX2 PRSS12 PRSS35 PRSS8 PRTFDC1 PRUNE2 PSAT1 PSRC1 PTGER1 PTGFR PTGIS PTGS2 PTH2R PTPN13 PTPRM PTPRN2 PTPRT PTTG1 PTTG2 PXDN PYGM PZP RAB2A RAB36 RABL2A RACGAP1 RAD51 RAD51AP1 RAD54L RAET1E RAMP1 RASAL1 RASD1 RASGRF1 RBM24 RBMS3 RBPMS RCC2 RDM1 RECQL4 REEP1 REEP6 REG1B RELN RERG RETREG1 RFC4 RFX2 RGL3 RGS13 RGS2 RGS5 RGS9BP RHOJ RIBC2 RIMBP2 RNASE4 RNASEH1 RNASEH2A RND3 RNF152 ROPN1L RPE RPL39L RPRM RPRML RRAD RRAGD RRM2 RSPH1 RSPH14 RSRC1 RSRP1 RTN1 RTN4R RUNDC1 RUNDC3B RUSC2 RYR1 S100A14 S100A2 S100B SALL1 SASS6 SATB1 SCARA5 SCG2 SCGB3A1 SCGN SCN4B SCRG1 SCRIB SCUBE2 SDS SELE SELP SEMA5B SEMA7A SEMG1 SENP5 SERPINA3 SERPINA4 SERPINA5 SERPINA6 SERPINB3 SERPINB4 SERPINB6 SERPINF1 SERPINF2 SERTAD4 SESN1 SETBP1 SFMBT1 SFN SFRP1 SFRP4 SFT2D2 SH3GL2 SH3GL3 SHANK2 SHC3 SHCBP1 SKIL SLAMF8 SLC12A3 SLC13A5 SLC16A12 SLC16A3 SLC17A2 SLC18A1 SLC22A16 SLC22A3 SLC22A4 SLC22A5 SLC24A3 SLC25A16 SLC25A40 SLC26A4 SLC27A2 SLC27A6 SLC2A4 SLC30A6 SLC38A1 SLC39A4 SLC40A1 SLC44A4 SLC45A2 SLC47A1 SLC47A2 SLC49A3 SLC4A3 SLC52A3 SLC6A4 SLC7A11 SLC7A2 SLC7A8 SLCO1A2 SLCO2A1 SLITRK3 SLITRK5 SMAD9 SMARCA2 SMC1B SMC4 SMOC1 SMPD2 SMTN SMTNL2 SNCAIP SNRPB SNTB1 SOCS2 SOD3 SORBS1 SORBS2 SORCS1 SORL1 SOX10 SOX4 SPA17 SPACA9 SPAG16 SPAG5 SPAG6 SPAG8 SPARC SPARCL1 SPART SPATA17 SPATA18 SPATA33 SPATA4 SPATS1 SPC25 SPDL1 SPEF1 SPEF2 SPMIP6 SPNS3 SPOCK2 SPP1 SRD5A2 SS18L1 SST SSTR1 ST6GALNAC2 ST6GALNAC6 STAG1 STAG3 STAT1 STC1 STIL STING1 STK17B STK31 STK33 STMN1 STOML3 STPG1 STX2 SULF2 SV2B SYCP2 SYNE1 SYT10 SYT17 SYT4 TACC1 TACC3 TAF15 TAF1A TAF5 TAFA4 TBC1D1 TBC1D7 TBC1D8 TBX1 TBX2 TBX3 TCF19 TCF7 TCN1 TDO2 TEDC2 TEK TEKT1 TEKT3 TFAP2C TFF3 TFPI TGFB1I1 THBD THEMIS2 THRA TIA1 TICRR TIMELESS TIMP2 TIPARP TK1 TMED6 TMEFF1 TMEM107 TMEM266 TMEM45A TMEM45B TMEM65 TMEM71 TMEM79 TMEM98 TMPO TMPRSS2 TMSB10 TMTC2 TNF TNFAIP6 TNFRSF10C TNFRSF12A TNFRSF19 TNFRSF25 TNFRSF4 TNFSF4 TNNI3 TNNT1 TNNT2 TNNT3 TOP2A TOPBP1 TPM2 TPM4 TPPP3 TPSAB1 TPTE TPX2 TRADD TRAF3IP2 TRAIP TRAPPC6B TRH TRIB3 TRIM17 TRIM2 TRIM43 TRPC6 TRPM1 TRPM2 TSGA10 TSHZ1 TSHZ3 TSKS TSLP TSNAXIP1 TSPAN1 TSPAN2 TTC12 TTC13 TTC16 TTC21A TTK TTR TTYH1 TUBA1B TYMS TYRO3 UBE2C UBE2E2 UBE2S UBE2T UCHL1 UCHL5 UCK2 UHRF1 ULK2 UMODL1 UNG UQCRH USP18 UST UTS2 VEGFA VEGFC VHL VKORC1L1 VNN1 VPS13C WDHD1 WDR53 WDR54 WDR77 WFDC6 WFS1 WNT10A WNT11 WNT5B WNT7A WWTR1 XAF1 XPR1 YPEL1 ZBTB16 ZBTB20 ZC3H7B ZDHHC11 ZEB1 ZFP69B ZMYND10 ZMYND12 ZMYND15 ZNF146 ZNF214 ZNF250 ZNF365 ZNF540 ZNF623 ZNF671 ZNF688 ZWINT

Column: pone.0116095.s006.xlsx-degrees_gene_length-The_node_degrees_and_gene_length_of_genes
Caption: of candidate cancer-related genes compared with the other genes (p-value = 2.64E-02, Fig. 3, **S6 Table**)  The Degrees and gene lengths of cancer related genes and the others in ICan.(XLSX)  Click here for additional data file
Genes (155): ABCB1 ACVR2A AIFM2 AMH AMHR2 APEX1 ATM ATR BLM BNC2 BRCA1 BRCA2 CCL7 CCN1 CCNA2 CDC25A CDK2 CDK4 CDK6 CDK7 CFLAR CHEK1 CHEK2 CXCL1 DCLRE1C DMC1 E2F4 E2F5 EIF2AK2 ERCC2 ERCC4 ERCC5 ERCC6 EXO1 FANCA FANCC FANCD2 FANCE FANCF FANCG FANCM FASLG FEN1 FGF18 FGF3 FGF5 FGF7 FGF8 FGFR1 FGFR4 FN1 GADD45A GTF2H1 GTF2H3 GTF2H4 GTF2H5 H2AX HBEGF HNF1B HUS1 IFI6 IFIT1 IFITM1 IFITM2 IGF1 IGF1R IGF2 IGFBP1 IGFBP2 IGFBP3 IGFBP6 IL12B INHA INHBA INHBB INHBC ITGB1 KDR KL LIG4 MCM2 MDM2 MLH1 MLH3 MMP2 MMP26 MMS19 MPO MRE11 MSH2 MSH3 MSH4 MSH5 MSH6 MUS81 NBN NEIL1 NEK6 NHEJ1 NRP2 NT5E NTHL1 OGG1 PALB2 PARP1 PARP3 PCNA PDGFRB PERP PIK3C2A PIK3R2 PLAU PMS2 PNKP POLB POLH POLK POLL PPM1D PRKRA PTEN PTGER1 PTGER3 PTGS2 RAD17 RAD50 RAD51 RAD52 RAD54L RB1 REV1 REV3L RPA2 SH2D2A SPO11 STK4 TDG THAP12 TIMP2 TIMP3 TIPARP TOPBP1 TP53 TYK2 UBE2N UIMC1 UNG VEGFA VEGFC XPA XPC XRCC1 XRCC3 XRCC4 XRCC5
